Paper: PMC11566627
Source: Rummagene, which extracts columns of genes from supplementary tables. Genes are given as human symbols even where the study used another organism, and not in the table's order.

Column: 13287_2024_4058_MOESM4_ESM.xlsx-Sheet1-Appendix_Table_2_Sequences_of_primers_used_in_qRT-PCR_human_gene
Genes (8): KDM6B SOD2 GAPDH NFE2L2 ACTB GPX4 RUNX2 GPX7
